Paper: PMC6499602
Gene lists read by software from the paper's tables and supplementary files (Rummagene). Names were converted to human gene symbols, whatever the organism studied; row order is not kept.

Column: oncotarget-10-2869.nxml--Unnamed_0
Genes (5): WASF2, LAMTOR2, CCDC88A, ARHGEF4, NUP85
